Paper: PMC12292104
Gene lists read by software from the paper's tables and supplementary files (Rummagene). Names were converted to human gene symbols, whatever the organism studied; row order is not kept.

Column: biology-14-00898.nxml-Table_1-GeneName; biology-14-00898.nxml-Table_4-Gene_ID
Genes (10): GPAM, ABCG5, FASN, COL22A1, COL11A1, COL14A1, COL6A6, ABCG8, DGKB, HRAS
